Paper: PMC8997408
Source: Rummagene, which extracts columns of genes from supplementary tables. Genes are given as human symbols even where the study used another organism, and not in the table's order.

Column: cells-11-01158.nxml--Gene
Caption: was applied to measure MMP2, MMP9, TIMP1, and TIMP2 according to manual instructions (see **Table 3**)  Assay detection rangesMMP2MMP9TIMP1TIMP3Chymase
Genes (6): GUSB, MMP2, MMP9, TIMP1, TIMP2, TIMP3
